Source: Rummagene, which extracts columns of genes from supplementary tables. Genes are given as human symbols even where the study used another organism, and not in the table's order.

Genes (152): CARS1, HDDC2, RPL32, PRKRIP1, TESC, MCRIP2, RPL37A, EIF3K, MRPL11, ALOX15B, RPL13, ACADVL, RPL27A, S100A6, RPS8, PLA2G4B, GSTP1, PRKAR2B, LYRM4, RPL9, ACTN1, RACK1, SRM, REPIN1, NDUFA2, WIPF1, RPL23, FNDC3B, ATP5MG, PTPRO, RPLP2, COX7C, SNRPF, ZDHHC1, FYN, CRYBG1, RPL41, SPHK1, RPS11, DAP, RPL35A, GPR18, RPS14, CX3CR1, TNFAIP8, RPS7, MPPE1, RPL36, UQCC5, SPTAN1, RPL24, RAB11A, ACAA1, FRA10AC1, RPL18A, DAB2, DUS1L, ARF5, RPL37, TPCN1, RPS19, RPL29, OXSR1, GPR27, SYS1, MTERF3, GFER, RPL34, ATP6V1F, HINT2, RPL31, DOCK8, DOCK10, ATP5F1E, OSBPL8, STAT6, RPL14, CYTIP, RPS20, FIS1, RPL30, ZNF428, RPLP0, RPL35, RASA1, RPS21, RPL3, TOMM22, TRAPPC6A, TOMM7, EIF3F, FTL, RCC2, EDF1, DHRS9, ARID5B, MAN2C1, RPL18, RPL6, CRY2, TMT1A, DTWD1, HYCC1, GASK1B, RPS24, ARL4C, RPL11, DCXR, COL9A2, SPTBN1, CHCHD2, TMA7, CHMP4B, STAB1, MEPCE, EPS8, RPL13A, RPL22, RPS2, RPS13, NHP2, MYOF, FAU, ALDH2, ATP5MC1, RPLP1, PDK4, RPSA, RPS25, PRR5L, DNPH1, RPL7, COX4I1, OGFOD3, POLR3H, MPG, RPL15, SNRPD2, RPL7A, EML2, RPL8, MYD88, ITGA7, RPL27, PHKB, FPR2, HDAC5, MYO7B, EEF1B2, STOML2, ADD3, MS4A4A
Column: ACEL-19-e13127-s003.xlsx-DE_genes-Table_S2_List_of_all_differentially_expressed_genes_found_in_monocytes_extracted_from_old_individuals
Caption: 10%–20% in the CD14+ cells extracted from the older subjects (Figure 1a and Table **S2**)  TableS2  Click here for additional data file

Genes (152): WIPF1, RPS8, FNDC3B, GPR27, TMA7, POLR3H, MTERF3, FAU, EML2, RPL35, PTPRO, RPL7A, CRY2, PRR5L, EEF1B2, ARL4C, EDF1, SPTAN1, LYRM4, RPL41, MYOF, RPL13A, SPTBN1, HYCC1, TMT1A, COX7C, PDK4, ACADVL, FPR2, RAB11A, RPL11, PLA2G4B, CX3CR1, RPL37, MRPL11, RCC2, MPG, PRKRIP1, TOMM22, DHRS9, RPL23, ITGA7, MYD88, EIF3F, ATP5F1E, TPCN1, CARS1, RPL18, RPS13, TOMM7, SNRPD2, PHKB, TESC, FIS1, ATP5MC1, FTL, RPS21, UQCC5, COL9A2, DAB2, RPS2, DAP, RASA1, STOML2, RPL35A, CYTIP, S100A6, ARF5, RPL9, ACTN1, ADD3, OGFOD3, RPL8, RPS14, SPHK1, MCRIP2, EPS8, GFER, GPR18, ZDHHC1, RPS24, RPL24, EIF3K, OSBPL8, MYO7B, MAN2C1, RPS7, SYS1, MEPCE, NDUFA2, MS4A4A, RPL18A, RPL30, ATP6V1F, RPL14, STAT6, RACK1, MPPE1, COX4I1, RPS20, HINT2, RPL27A, RPL15, GASK1B, RPL31, RPS25, RPL27, RPL7, RPL29, TXNIP, OXSR1, RPL13, RPL37A, RPL32, FYN, CHMP4B, PRKAR2B, GSTP1, REPIN1, RPL22, RPSA, RPL36, DOCK10, RPLP2, RPL34, TRAPPC6A, ALDH2, SRM, ZNF428, DTWD1, RPS19, HDDC2, FRA10AC1, RPL3, DOCK8, TNFAIP8, DCXR, ALOX15B, NHP2, RPL6, SNRPF, ARID5B, DUS1L, ATP5MG, CHCHD2, STAB1, RPS11, RPLP0, ACAA1, DNPH1, RPLP1, HDAC5
Column: ACEL-19-e13127-s003.xlsx-DE_genes-Unnamed_7
Caption: 10%–20% in the CD14+ cells extracted from the older subjects (Figure 1a and Table **S2**)  TableS2  Click here for additional data file

Genes (999): GBX1, FGF20, STK38L, PCGF3, HLA-E, FAM78B, KLF7, ZNF20, GDF6, CILP2, PIN1, WNT5A, HMX2, PRLHR, TAF4B, HOXA13, ADGRA2, LSM6, ZC3HAV1L, CCDC149, PYROXD1, TTC7B, SLC25A20, PXDC1, SCRT2, MMP15, CRMP1, BBS2, CIPC, FREM1, SEC23IP, NAV1, ASIC5, BCL6B, MAN2B2, SLITRK3, C12orf43, LRP6, TAB2, LAMC3, CYP27B1, AMOTL2, MED12L, COL20A1, ZNF366, RBFOX3, TMCO4, MACF1, RASAL1, SLC25A29, ZIK1, PNPLA8, HOXB3, TRIL, PIF1, DGCR6, MYF6, ALDH1A1, KCNK12, HORMAD2, CORO1A, SNAI3, TPPP, CELSR1, ZAR1, ZBED4, YPEL2, LCN10, TTC24, ARMC9, MTCL3, HOXD9, RSPH9, TROAP, SORCS2, BSN, TRIM59, CDC42BPB, SORCS3, KCNA7, MYOD1, RBBP5, RHOJ, ZBTB12, FSCN1, KCNK15, MTNR1B, MAP3K6, GLB1L2, CDH11, BSX, HERC2, MLLT3, HEPACAM, SLC24A2, PLCH2, CALB1, NHSL3, SAAL1, FAT3, RARG, PSD, CPLX1, NKG7, KIF5A, TRIP6, PIGS, TEKTL1, PNMT, PDIA6, SLC4A9, PIK3R2, DSCAM, ATP5PO, MLNR, EVPL, MAST1, ERICH1, KCNA6, MAFA, ADORA2B, PHOX2B, CCDC172, POU4F3, GLDN, CD4, SBNO2, GLT1D1, SLC9B2, CXXC5, WLS, GSTO1, NRBP2, TICRR, BMI1, TRAPPC14, ZNF572, CPAMD8, LCN6, PI4KB, INPP5A, C1orf216, ACSS3, POLD1, ERRFI1, QRFP, ZNF177, TOM1L1, CYP2U1, SFMBT2, STARD10, MRPL23, DYNLT1, SIM1, ALX3, IFI35, HMCN1, EVX1, TCEA2, COL1A1, FAM53B, DAP, PROCA1, ADGRB2, CCDC102B, BAHCC1, SIK3, CHGA, SPNS2, F5, ZFPM2, ZFPM1, NPTXR, SKI, TMEM196, NINJ2, EPS8L2, VWF, ADARB2, GRIK3, HIC1, SFXN5, ZCWPW2, ACADS, TBC1D9, PRRT4, KIF21A, SPATA6L, PRRT1, SULT4A1, PLK3, USP37, RGS2, TPRG1L, SLC27A1, FIGN, NT5DC1, TBR1, SLC33A1, SYNJ2, SEMA4F, TRPM5, ADGRA1, FOXA2, PIAS4, GRM4, ZIC1, TEDC1, SAFB, MUC6, HFE, ASCL4, ZFP36L1, LHFPL4, PRR16, EGR2, BAP1, RPL10A, PRUNE2, CCNA2, SCTR, CDK2AP1, GOLGA7B, FBXL18, FLII, LRAT, PINK1, CHMP4C, ABCA1, SYMPK, BAIAP3, RAB17, RHBDF1, VAC14, MMACHC, F12, ELAVL4, TVP23A, CERS4, CLPB, KIF5C, SELENOT, ADGRD1, FOSL2, DOC2A, NFKBIZ, ADGRD2, GNA15, PURA, ZYG11A, CCKBR, GAK, RASGEF1A, NFIX, ANKLE2, ZFP42, C2CD4A, REEP4, ACTN2, VWA2, TNNC2, IGSF9B, FBLL1, SOX1, PRXL2A, BRSK1, MTA2, VSNL1, CMC1, PGAP3, KAZALD1, GRB10, NLK, METRNL, DGKI, LAG3, PLAAT4, SLC12A5, MTSS2, BOP1, TNS1, RTKN, MTURN, SPCS3, SLC38A2, CHMP6, MYOG, LIX1L, PTK6, TRMT61A, SHANK1, BLTP2, TRAF1, HLA-DPB1, ZNF831, ERGIC1, AHDC1, CLEC3B, SLC7A14, RFX8, BMP6, SPATS1, PLEKHA2, TBC1D24, GFOD1, GUCA1A, UBE2Q1, ARHGAP1, RPA2, NLRC5, ITGA9, GNL2, SLC19A1, SRRM4, CHCHD10, CORO2B, ABHD4, SP5, AXIN2, NOTCH4, POLR2C, CELSR3, MKLN1, ODAD1, PTGDR, FARP2, SAC3D1, PMPCB, NBEA, PODN, ZNF444, ITGA5, LIAT1, FOXQ1, STXBP5L, NAPA, OLIG2, IFT140, PENK, FRMD8, EN1, PPM1J, TMEM131, SLC43A2, NWD1, LRIG2, UST, CPLX2, LTBP1, ITGA2B, GRIK5, GALNS, HSPA4L, TMEM161A, SOD3, GSX1, EZH1, SLC8B1, IPO8, VARS1, AQP5, HLA-C, ZNF710, ZC3H12D, FBXO30, NRIP3, TMEM268, OTX1, NEFM, MTDH, CFAP74, FAM169A, CLN8, EFCC1, SLC27A3, TMIE, NUDT19, CTSZ, ZBTB47, SLC15A1, GP5, ICAM5, NQO2, MAST3, ZMIZ1, CTNNA1, PDZD2, PAX9, RNF166, NHLRC1, CROCC, OTUD7A, HIF1AN, EXOC3L2, PACSIN3, ASIP, GABARAPL2, RGCC, HIVEP2, RXRB, JAK3, FOXD2, MUC2, MLXIP, TMEM179, FAM131C, XKR4, CLCN6, KCNJ12, MIEF1, EMC3, CHST3, MACROD1, PRDM14, PIK3CD, SEZ6L, ASGR1, RAMP1, CDH4, SLC40A1, WWC2, DIP2C, ANKRD29, CHRNB4, PTGS2, IRX1, ZNF441, ZNF454, TM6SF2, SSC5D, IMPG1, PAQR5, MEGF11, NUMA1, JCAD, COL26A1, ESRRG, FZD9, GBE1, SRCAP, SKAP2, EHD2, NKX6-2, PLEKHF2, AP3B2, PTGDS, GPRC5C, NCK1, ITGBL1, KIF19, DOCK6, PDGFRL, TEAD1, RAI1, LDLRAD3, EPN3, CASZ1, S100A6, NEURL1B, OLIG3, BCL9L, TPRG1, HDAC4, ZNF496, HGSNAT, GDPD5, ANKRD39, CNPPD1, KIAA0513, ADCY5, NPDC1, SAMD11, GPR142, PDZK1IP1, CYP1A2, OXA1L, VWA7, LTBR, ARHGAP29, ICAM1, TCIRG1, HMSD, TMEM125, ANKRD34A, MAML2, CKB, SYT8, PER3, BCAR3, CIMIP6, PAG1, COL14A1, LENG8, RCBTB1, CHRNG, CHST14, ATRNL1, RAB36, KDM4B, ADAMTSL5, CLDN15, EXOSC2, PDE1C, MEAK7, PHLDA2, USP24, MARCHF1, TFAP2D, ATXN7L2, MTHFD1L, B4GALNT4, SLC51A, GALNT9, CCDC85C, GRM8, CHD5, PBX2, CMAS, CPSF6, SLC25A22, TECR, CPEB1, MYORG, HS6ST3, SECTM1, MIDN, KCNT1, EIF3A, TBKBP1, HLA-B, MAP3K11, CLIP3, LRP11, ARHGAP22, ADCY9, ESPN, FGD2, AAK1, GPX3, RIPK4, TNN, ANKRD13B, NES, APBA1, MANEA, SSH2, IMMP2L, SHANK2, ZNRF2, MEIOC, BCO1, GPR25, WRAP73, AP3B1, SOBP, NOG, TTLL4, PPP1R15A, PHACTR3, CHPF2, PKN1, CRB2, FGR, ZBTB9, NFE2L3, TTC12, NDUFC2, AIRE, TECPR2, TMEM240, C8orf58, DPH1, JPH3, CACNA1E, FAM171A2, SERINC5, TSKU, AKAP8L, FADD, SNTA1, SNX9, OR1Q1, BARD1, UQCC2, ADGRB1, WNT1, DPYD, ZNF233, ZNF544, SH2B2, HSPB6, C3orf18, PGLYRP2, RPH3AL, HMGN4, SH3PXD2A, LOXL4, SLC8A2, CLIC1, GPR132, TRIM11, PPP1R14A, LVRN, DCHS1, NAT1, IGFBP4, HSPB9, BPIFB2, MAN1C1, FAM32A, PDE4DIP, ZSCAN20, BMP2, SST, CALHM1, PACC1, RDH14, BAIAP2L2, MYL3, RBPJL, DNAJC5B, TRHR, PLEKHA1, KCNS2, LMTK1, SOX4, TSSK2, WDR38, HOXD10, ELOVL4, SLC44A4, SPTBN5, TRNT1, PLCH1, CHRM3, ATP8A2, LPP, GJA3, PHKG1, HCN1, SCAMP1, PPP1R13B, VGF, P4HA3, SRCIN1, PHACTR1, UPK2, MDGA1, PPM1E, USP35, C19orf33, ANKRD34B, SOWAHA, WASL, TRIM2, NTN1, PRRX2, KCNS1, NT5C, PEBP4, XKR5, NTSR2, MUCL1, IFNAR1, CD9, FAH, SHB, PER2, TESPA1, PDLIM2, SETD1B, LIMD1, SOX18, ZNF575, CASQ1, AGA, SND1, AMBRA1, TMEM163, PPM1H, CBR4, ASB2, PODXL2, RASD1, ONECUT3, OAF, VSTM2B, SCN7A, GLI3, ANKH, VIPR2, RGS20, ATOX1, WNK2, CUX2, LOXL1, ZDHHC22, GSK3A, PTCHD4, TRIOBP, TRIM56, POLRMT, CPXM2, SLC16A8, H1-6, ARHGAP45, CYP1B1, LBX2, PEX5L, SOCS3, ZNF154, ZNF546, XKR6, IZUMO1, RASSF4, SEMA6C, SYT7, PLIN5, B3GNT9, FJX1, FEM1C, ZNF521, FHAD1, MERTK, CCDC88B, HNRNPL, MMP17, THBS2, TSPAN31, FBXL16, CEP350, PITX3, PTPRE, DBX1, ULK4, TMEM132E, AGAP2, NKX2-6, MMP14, EXD3, TMEM120B, CBFA2T3, AJM1, FABP3, PTH1R, ZBTB44, PDE4C, PLD2, FTH1, LARS2, ZNRF3, HRCT1, STOX2, LCP2, LMTK3, RBM4B, SLC6A1, RP1L1, POU6F1, CBX7, CFAP221, WDR97, INHBB, PABPN1L, CMIP, CFAP92, PDGFRA, ARHGAP12, ANKDD1A, HOXD11, CREB5, GALR3, MCUB, MINDY4, LRRC3, CCDC57, ZBTB7A, HINT2, NOTCH1, PITPNM2, DPYSL5, BTBD2, STOML1, ZFYVE21, MEDAG, CHCHD6, ATP5ME, MTSS1, ATG12, CENPH, ZFP41, CBARP, TCEA3, MCPH1, MYH9, ACAP3, MAP3K5, YBX2, C6orf47, PDE7B, R3HDM4, MGP, NEUROD1, LMO4, FBXO41, RALGAPA2, SYNDIG1L, FSIP1, COLGALT1, HS6ST1, CPQ, RCOR2, C1QL1, KCNG1, METAP2, GREM1, L3MBTL4, SCAP, DYNC1H1, GRID2IP, TFAP4, IPO9, FOXE3, TFPI2, LGI2, C1orf115, EMID1, ADCY4, MYLK4, RRAGD, BTBD16, NXN, CCSER2, ST8SIA1, POU2F2, ZNF608, SAMD5, DUSP7, ATOH8, FIGNL2, LAMC1, ARHGAP44, LRIG1, NEURL3, SRRM3, CDT1, RANBP17, CCDC28B, SGMS1, PIGV, HOXD1, DNAJC5G, PAWR, ZNF418, SYNGR3, RND2, HLA-A, EME2, TBK1, TP73, SELP, ROBO4, CD177, HECW1, KCTD13, GPR62, CACNA1B, ELOVL2, NCAM2, NDUFA11, OLFM2, KLF14, NEURL1, LRFN3, BCL2L13, DNAJC4, ZNF423, ISG20, TMTC1, HOXD12, NPFFR1, NXPH1, OR51Q1, SCN1B, GALK1, FOXD4L1, ANKRD34C, EDN2, KMT5A, TUBB, BNC1, PPM1L, NRL, HRH3, FCSK, ZC3H12A, ZNF76, ANTKMT, GPR83, ANK1, PLD6, KCTD3, SPICE1, ZMYND10, INPP5J, PCM1, AQP2, PRRT2, SSRP1, GPR78, OXT, RGS7BP, SLC25A1, CRACDL, SEMA3F, JSRP1, NEFH, RCSD1, VPS33B, DMRTA2, CCDC33, COMP, SLC25A42, NDUFS5, MRPL19, SLC35E3, SFXN3, RXRA, SYPL2, OBSCN, KNDC1, CHST9, LAMP1, TFAP2A, SGMS2, CHD6, RNF208, KIF7, RCC2, CPNE8, ALCAM, LMF1, HMHB1, JAKMIP1, ZFYVE28, ANKRD11, CCDC97, SPACA6, FAM8A1, SLC7A10, GRIN2D, SEMA6A, GPSM3, TRIT1, ELL2, IGSF21, ADIRF, CCDC85B, LHX8, ZGLP1, PRR23A, ESAM, DLG5, SPTB, PIEZO1, PLEKHH3, APMAP, ZNF540, FOXG1, CHD1L, AMOTL1, ZNF514, PHC1, IL12A, TELO2, ADRA2A, C1orf74, COL9A2, TREML2, CBX4, SPACA1, PRPH2, TGM6, NOD2, FGF12, COLGALT2, KLHL35, ZNF433, ADHFE1, ALDH1L1, MARCHF11, EHBP1L1, ENGASE, DGKE, ULBP3, MAML3, CBLN2, MUC5B, SALL4
Column: ACEL-19-e13127-s005.xlsx-DMPs-Unnamed_7
Caption: Altogether, we detected 2,967 CpG sites that displayed differential methylation between age groups (Table **S4**)  TableS4  Click here for additional data file

Paper: PMC7189998
